Paper: PMC9822106 (part 39 of 178)
Source: Rummagene, which extracts columns of genes from supplementary tables. Genes are given as human symbols even where the study used another organism, and not in the table's order.

Column: pcbi.1010761.s009.xlsx-Endo_GEMs-V4303
Genes (25): ACSL4, BLVRB, NBPF14, STX17, APAF1, HAUS2, C11orf96, ZNF267, SLC31A2, EBF1, DAPP1, DERL3, STXBP3, GIMAP7, GSAP, SLC24A1, KDM1B, ZMIZ1, IL6R, MTG1, FCHSD2, C2CD2L, ANKS3, ATR, ARHGEF37

Column: pcbi.1010761.s009.xlsx-Endo_GEMs-V4304
Genes (27): DNMT3A, ZNF879, C1S, PPP1R3D, NDOR1, CTSK, TBK1, CXCR5, KRT8, ZNF44, TMEM40, ZNF615, SHISA2, CHMP7, ATF3, AZI2, INPP5B, ADPRM, ICAM1, TNFRSF10D, KIF21B, PPP1R16B, ZNF699, SLCO2B1, CSF2RB, ZNF524, RUFY2

Column: pcbi.1010761.s009.xlsx-Endo_GEMs-V4305
Genes (25): TSC22D1, BATF3, LPCAT1, IL7R, DENND3, EXOSC6, NID1, C2, SAXO6, NPL, ABCB7, WWC3, GCLC, ZSCAN25, EDEM1, FCMR, ITPR2, GNGT2, SPOPL, H4C3, UBQLN2, ZNF429, NOL10, COL12A1, LYN

Column: pcbi.1010761.s009.xlsx-Endo_GEMs-V4306
Genes (23): CCP110, CDKN2C, AKAP10, LYN, SRGAP2C, ITPKB, AP1S2, FBF1, CWF19L1, C2CD5, MVD, EXTL3, TSC1, ADGRL2, ALG11, HDIP1, PEAR1, ZDHHC2, JMY, TAF1A, ABCB7, MICAL3, CDKN2D

Column: pcbi.1010761.s009.xlsx-Endo_GEMs-V4307
Genes (24): SRD5A3, GCNT2, SLC46A3, KLK6, NOL4L, USP7, ABCC10, CEP78, ZNF480, USP51, GPAT4, ELF3, H2AC25, AHCYL2, OXR1, SLC7A6OS, UBAP1L, STS, PHF2, STAM2, GARIN2, TBC1D25, UBA1, PCLAF

Column: pcbi.1010761.s009.xlsx-Endo_GEMs-V4308
Genes (26): CCL20, POC1B, KDM6B, PHC1, CCDC71L, CCDC18, EEIG2, ARMCX4, ESAM, CXCL14, PLPPR2, AKAP12, FHL1, ZNF212, AKT3, NFE2L3, KIAA0319L, ULK4, ZCCHC7, ARL14EP, TMCO6, IFT38, ARMC2, TMOD1, ZNF516, OGT

Column: pcbi.1010761.s009.xlsx-Endo_GEMs-V4309
Genes (26): TOP2A, ZNF141, LRRC75A, SFI1, GCNT2, TMEM33, FCF1, TNFRSF10A, PLAGL2, DDX19A, THEM4, BIRC5, PROCA1, KIAA0825, PILRB, ZNF654, PABPC1L, PM20D2, EFNA5, ALKBH6, ZCCHC2, KDM2A, GM2A, NEIL1, AP4B1, RIC1

Column: pcbi.1010761.s009.xlsx-Endo_GEMs-V4310
Genes (28): DPP8, S100A6, DGKQ, EFR3A, STRADB, SHLD1, CNTRL, LRRC37B, MAST3, SCO2, POU2F2, JAK3, FIBIN, IRAK2, POGK, DMGDH, METTL16, SIN3B, ZNF528, RAB3GAP2, CDK1, LAMB2, ABCA4, CACNA2D4, PTPRS, KAT8, RBSN, G0S2

Column: pcbi.1010761.s009.xlsx-Endo_GEMs-V4311
Genes (22): PHKG2, ENO2, ZFYVE28, NISCH, ZNF577, KRABD2, CYP2R1, AKR1C3, CHML, TSPYL2, DUSP10, DDX10, ARL14EP, MFSD8, BMF, TIGD1, CCL2, EGLN1, SEMA7A, FILIP1, BMAL1, RASA3

Column: pcbi.1010761.s009.xlsx-Endo_GEMs-V4312
Genes (23): GTF2B, SLFN12, SBNO1, BBC3, HMG20A, EP400, H4C16, SLC25A42, TMEM176A, ABHD13, PCSK5, RNF146, RBM10, NTS, F13A1, REM2, ZNF302, ATP10D, POLR3E, METTL22, USP9Y, TRMT1, EPG5

Column: pcbi.1010761.s009.xlsx-Endo_GEMs-V4313
Genes (24): KIAA0232, FBXO33, FXYD6, DNAAF2, VPS11, LEF1, MATN3, EMCN, PIBF1, BTG2, CCDC191, FOXP4, RCOR3, CCDC186, KCTD20, FAM111A, BTN3A1, ARHGAP11B, ZNF33A, SMAGP, RGPD5, MYO5A, RGS4, RASA4

Column: pcbi.1010761.s009.xlsx-Endo_GEMs-V4314
Genes (22): RNF146, MPZL2, CDK1, NOMO1, UBE2C, MYLIP, TP53I11, DNAJB4, CD14, RAB12, MYBL2, UBN2, GNAQ, GPR183, DHRS3, CDKN3, AKR1C3, TOP2B, KDM5D, TARBP1, C11orf71, CMTM8

Column: pcbi.1010761.s009.xlsx-Endo_GEMs-V4315
Genes (27): PIK3C3, FLT1, MYL9, ASNSD1, PRKX, GSE1, HOXD9, TFRC, POLR2J2, ACSF3, TLR1, PAQR8, ZNF184, SPRR2G, MFSD8, KLK6, SERPINB9, KDM1B, CMTR2, CD24, PPP1R3F, LIN37, NLRC3, PPIF, ZNF382, TDRD7, DENND11

Column: pcbi.1010761.s009.xlsx-Endo_GEMs-V4316
Genes (28): CDK10, TFE3, LRP2BP, APOBEC3D, RAB33B, NSUN3, SLC38A12, DGAT2, ISG15, TCAF2, ACER3, MBTD1, SYNPO2, KBTBD7, KDM6A, ZZEF1, BRD10, GATAD2A, TFCP2, TUBGCP6, CYRIA, SPARCL1, SRCAP, KDM4C, VWA5A, RPA1, TMLHE, SMAD7

Column: pcbi.1010761.s009.xlsx-Endo_GEMs-V4317
Genes (26): MCAM, LGALS3, NUDT19, AP4S1, CNOT6, CFAP410, KCNK6, SCGB3A1, TRMT10B, INAFM1, TRIM39, C2CD3, KLK10, HTRA1, CRTC2, MYL5, RHBDF2, ZNF571, ZNF141, SLC37A3, MTHFR, JAK3, PDCD1, ZBTB41, SORT1, LPAR2

Column: pcbi.1010761.s009.xlsx-Endo_GEMs-V4318
Genes (21): PRH1, POMT1, CHM, LHPP, NFE2L3, ORC2, SYT11, ATP8A1, NFATC2, SPTBN1, PSAP, NFKBIB, ELN, RUNDC1, TK2, MARF1, MTHFSD, PPBP, ACTR3B, TUBGCP6, MAP2K6

Column: pcbi.1010761.s009.xlsx-Endo_GEMs-V4319
Genes (27): LMO2, OGG1, MAP3K10, FGD4, ZBTB25, B3GNT7, RRM2, CDK6, PRMT7, FAM24B, TMEM161B, HDAC9, LYZ, LCN2, LRRC37A2, XPC, AQP3, CLDND2, RAPGEF3, EDNRB, NINJ2, PIGM, KICS2, FBXO41, STIM1, NT5C2, FCHSD1

Column: pcbi.1010761.s009.xlsx-Endo_GEMs-V4320
Genes (26): RNF39, F8A1, ATXN2, OGFRL1, TRIM46, ARSB, TRAPPC2, LGALS1, HES1, ATP1B1, INTS8, FGR, SPATA6, GDAP2, DFFB, DHX37, RUBCNL, NUFIP2, TMEM120A, IRAG2, H2BC11, HAL, SEMA4A, ZDHHC6, TLR4, MS4A7

Column: pcbi.1010761.s009.xlsx-Endo_GEMs-V4321
Genes (23): TMEM62, PRPF39, RAB9A, MICAL1, EPHA2, HSP90AA1, MRNIP, U2AF1, ZCWPW1, GATA3, SOCS5, KLHL8, CX3CR1, DDIT3, NADK, TTLL3, PDE6B, NBPF12, PLEKHN1, HDIP1, SYNPO, ITGA1, HECTD4

Column: pcbi.1010761.s009.xlsx-Endo_GEMs-V4322
Genes (27): SLC16A13, FRMD3, APOL1, TMEM86B, RFESD, ELK4, BMP2K, TSC1, FGL2, RAMP3, EXOC3, SLC9A9, ATE1, FRAT2, RGS2, ZBTB11, QTGAL, VAMP1, TRAK2, ABRAXAS1, TGFA, IPO8, RALGAPA2, AP3M1, SLC6A16, SS18L1, H1-3

Column: pcbi.1010761.s009.xlsx-Endo_GEMs-V4323
Genes (25): ZNF738, KDM3A, NOTCH4, ALOX5, REL, PHLDB3, MTMR1, ESAM, QRSL1, RGP1, ARHGAP27, WDR76, NIBAN2, IER3, ZNF182, DCLRE1C, BLM, DUSP18, DAPL1, SHLD1, ULK4, FCMR, NADSYN1, KRT4, S100A8

Column: pcbi.1010761.s009.xlsx-Endo_GEMs-V4324
Genes (28): VCL, TRAPPC11, POLR3A, PDGFRA, RAB20, SMAD5, SPRR2A, NRF1, SPIDR, TRERF1, LYG2, ANKDD1A, LRRC17, DDHD2, ZNF276, C5orf22, ZNRF2, HEXD, LPAR6, SLCO2B1, SARM1, SOS2, APC, ZNF136, ETV6, TNFRSF18, PLPP3, FBXL4

Column: pcbi.1010761.s009.xlsx-Endo_GEMs-V4325
Genes (20): METTL18, ZKSCAN8, GGA3, EDEM3, XYLT2, UBAP1L, IPO8, MAFF, RAPGEF3, PRKCH, HOMER1, NSF, FCSK, VPS41, CBL, RASSF3, VPS53, FAM3D, RPGR, TCFL5

Column: pcbi.1010761.s009.xlsx-Endo_GEMs-V4326
Genes (26): ZNF526, BICD1, MAML2, SLC31A2, HUS1, SEPSECS, TTC21B, USP25, FBXO38, AKAP7, DAPK1, BLTP2, WDR89, NXPE3, PLEKHG3, SELENON, COG8, ADGRL4, B3GAT2, SYNM, KLHL6, CCDC82, LCORL, DUSP28, VAV3, CMTM8

Column: pcbi.1010761.s009.xlsx-Endo_GEMs-V4327
Genes (26): RDH13, ANKH, ZNF136, CGAS, CGRRF1, VPS36, TTC22, RAB8B, INPP4B, IL4R, APOBEC3G, ZNF517, GSK3B, TNFSF10, DCP2, DHX8, CHML, MTMR11, CD1E, MIIP, IL23A, PABPC3, RANBP9, CYP3A5, ERO1B, CLN3

Column: pcbi.1010761.s009.xlsx-Endo_GEMs-V4328
Genes (27): KIF13A, MFAP4, EXTL3, RESF1, NFIL3, RIPK2, INSL3, RFLNB, POFUT4, ZNF329, SOCS5, TIMP2, KIAA0513, AKR1C2, PAQR3, LGALS3BP, CCP110, RBP5, TNFRSF21, POLRMT, RNF157, PHLDB3, CBFA2T3, CYYR1, ZBTB35, CUL4A, BROX

Column: pcbi.1010761.s009.xlsx-Endo_GEMs-V4329
Genes (24): DUOX2, WARS1, INPP5F, RETREG3, SLX4, NAA40, USP28, YLPM1, NRF1, SPAST, PPIL2, ACTR3B, ADA, ZNF570, ZMAT1, PPP1R15B, CPD, FKRP, SYNE3, RCBTB1, PDE6G, CDH13, GOLM2, EAF1

Column: pcbi.1010761.s009.xlsx-Endo_GEMs-V4330
Genes (25): ADCK1, POU5F2, NCOA3, CAMKK2, NEK9, IL13RA2, CPNE5, PLEKHO2, GOLGA7B, TRAK2, KIFC2, SP140L, ITM2A, LY6K, CNOT9, STRN3, ABI3BP, CCL23, C17orf67, DENND5A, HACD4, PTCH2, GTF2B, DHX58, CEP120

Column: pcbi.1010761.s009.xlsx-Endo_GEMs-V4331
Genes (24): CENPL, MGLL, GTSF1, DNAJC13, COCH, ZNF586, SLC2A6, FBRS, H1-4, BIRC3, KLHL27, KLHL25, JUP, ZBED5, TMEM176A, GSTP1, TMOD2, ANKRD36, WDTC1, ARHGEF40, CCDC144A, MPP7, PLAU, GBP5

Column: pcbi.1010761.s009.xlsx-Endo_GEMs-V4332
Genes (27): TRIM14, ZBTB7B, ZNF251, DUS2, NBPF3, HIP1R, ATG16L2, DHX30, SHLD2, RRAGB, DGLUCY, CCDC159, BRICD5, NECAP1, CD9, SLC35E2B, VTI1A, PHC3, MOSPD2, CLIP4, GMEB2, LYRM9, PPP1R35, SELENOP, TNKS2, CLDN7, GNA13

Column: pcbi.1010761.s009.xlsx-Endo_GEMs-V4333
Genes (23): RAB24, NAA40, FUT4, POLG, INO80D, ACER3, PDK4, TC2N, VPS54, MIOS, BCOR, DCLRE1C, HENMT1, GREM1, SNED1, PSCA, VEZF1, TRPM7, PIGB, SGSH, GPX3, PPP6R3, NPEPL1

Column: pcbi.1010761.s009.xlsx-Endo_GEMs-V4334
Genes (27): SLC7A5, COP1, MMP23B, ARAP2, TNFSF10, EXTL3, LRRC37A2, ZNF845, PDE12, CD244, RUNDC1, SDE2, RAB37, AGPAT3, TCEANC, PREPL, JAM2, SEL1L3, NUDCD3, ARMC7, DKK3, ETV1, ARSA, TTYH3, ICA1L, BLOC1S3, ETS2

Column: pcbi.1010761.s009.xlsx-Endo_GEMs-V4335
Genes (28): RCOR1, GUCY1A1, SH3YL1, KLHDC1, ZNF517, ZNF844, URGCP, BLM, DSC2, LEF1, HEY1, AFF1, BCAM, ALDH1A1, BBS2, CRCT1, SPEF2, SYCE1L, IER2, DPYD, EBF1, CHMP6, CAPS, RAB3D, VWA5A, ZNF33A, CD36, TOM1

Column: pcbi.1010761.s009.xlsx-Endo_GEMs-V4336
Genes (28): FBLN5, ZNF445, S1PR2, STXBP6, ZFP62, CRABP2, ITPR1, ZNF570, SULT1C4, ZNF180, PLCL1, SKIC3, PDE6G, SP2, MYL9, PAPOLG, P4HTM, NPRL3, STRN4, SOCS1, MFHAS1, FAM53B, CCDC80, PDK1, AP3S2, ACSL6, BRCC3, UBOX5

Column: pcbi.1010761.s009.xlsx-Endo_GEMs-V4337
Genes (28): GRIPAP1, HECTD4, MSR1, SUCO, KAT8, ZCCHC10, PARP15, FAM13B, TMEM176B, COXFA4L3, FOXN2, PCGF3, MALT1, SFT2D2, SNX22, NAGA, PRH1, FOXP4, TCTA, KANSL2, ZKSCAN3, CHSY1, H4C16, ZNF707, CCNB2, ACSL4, IL1R1, URI1

Column: pcbi.1010761.s009.xlsx-Endo_GEMs-V4338
Genes (24): HMGCS1, DNAJC5, METTL8, NPIPA1, KAT2B, TUBGCP2, NVL, HACD1, RPRD1A, MAN2A1, ANKFY1, GPD2, RELT, FSD1, AGR2, LASP1NB, MASP1, GALNT11, BNIP3L, IFITM1, UBE2Q1, ADGRF1, RFFL, ZNF518B

Column: pcbi.1010761.s009.xlsx-Endo_GEMs-V4339
Genes (25): C12orf75, TSHZ3, TTC12, ZBTB21, ZNF141, TAF1, APP, TVP23C, FBXW4, IGFBP6, PRR7, CLEC7A, PRAM1, LYRM1, RASSF2, EPB42, ZNF277, DIP2B, SHROOM1, NCF4, AMN1, FAM110D, SIN3A, ANAPC1, UBR5

Column: pcbi.1010761.s009.xlsx-Endo_GEMs-V4340
Genes (22): CHUK, NRP2, ZNF362, RAB30, KLF11, MGLL, DHX38, SLC2A11, ZNF385A, SLC9A6, PLPP3, ZNF212, ZHX3, MAP2K4, RNFT1, TMEM71, TLR4, CUL9, DDX60, RUBCNL, SCG5, RGS14

Column: pcbi.1010761.s009.xlsx-Endo_GEMs-V4341
Genes (24): SLC6A6, ABCA4, RAB33B, THAP12, MEF2A, NOMO3, S1PR3, SPAST, SYNE3, BROX, WFDC2, GRK3, KLHL15, KIN, AREL1, SYT11, GMEB2, TCP11L2, ZNF776, ZNF398, MAP3K3, CCL4, OPRM1, WDR44

Column: pcbi.1010761.s009.xlsx-Endo_GEMs-V4342
Genes (25): TTL, COG3, FCHSD1, SLFN11, SPIB, APLNR, HELZ2, SERPINE2, GNA13, SS18L1, CPEB3, CUTC, RFX2, ZNF84, MYH11, CNTNAP3B, ESCO1, RCN3, SCX, BEST1, MYL11, RHBDF2, CEP135, SPI1, DRAM1

Column: pcbi.1010761.s009.xlsx-Endo_GEMs-V4343
Genes (27): SH2B2, SERINC2, CES4A, SULT1A1, CAPRIN2, STK39, GEMIN7, CXCL1, UBE4B, TRIM35, PIK3R1, PGAP1, MED29, AGL, EIF4E3, ZNF813, CCDC142, CERK, SPINK6, LCN2, MYD88, REL, RAMP3, ZCCHC24, SLC25A36, SLC25A30, TRIM39

Column: pcbi.1010761.s009.xlsx-Endo_GEMs-V4344
Genes (24): RNF24, HIVEP2, USP25, PIGA, MAN2B2, TRMT6, COG1, FCHSD2, SMCR8, FBXO31, SERPINB2, APLN, APH1B, SLC12A6, RIGI, DEPDC5, POLG, SELENON, MEST, COL5A3, ANGPTL2, ZNF248, NR4A2, C5AR1

Column: pcbi.1010761.s009.xlsx-Endo_GEMs-V4345
Genes (25): BOD1L1, MIA2, ZMAT3, MAPDA, ENO2, PCDH17, PTP4A3, ST8SIA1, ALDH2, FN1, BOLA2B, FBXL5, EEIG1, FBXO41, RAB3GAP2, OTUD3, FGD4, TFEB, DRC12, MIDEAS, SARDH, LPAR6, ACYP2, NLRP2, XPA

Column: pcbi.1010761.s009.xlsx-Endo_GEMs-V4346
Genes (23): ABHD17A, ZNF273, KLHL2, HHEX, IL33, PYROXD1, KMO, ME2, RAD54L2, COL8A1, LTO1, MFAP2, DHRS3, RAB3D, RPL7, PIK3C2B, NAIF1, TYW1B, SYNPO, FGD2, ALDOC, FAXDC2, AURKB

Column: pcbi.1010761.s009.xlsx-Endo_GEMs-V4347
Genes (27): CD300E, LILRA2, C12orf75, ZNF169, NFATC2IP, PAQR8, THAP1, DDX60L, PPP2R2B, NCF4, RPRD2, ADGRL2, CEP350, CXADR, HOXD8, KCNE1, ACSL4, POU2F1, TCF20, ZNF500, TBC1D19, PIK3CD, IL33, MFAP2, RGCC, PPIF, PRSS23

Column: pcbi.1010761.s009.xlsx-Endo_GEMs-V4348
Genes (23): CLDN14, ZNHIT6, EFR3A, LY6G5C, PDZD8, IL23A, PLEKHF2, ABRAXAS1, GJA1, C12orf60, TRIM4, SFI1, CHST15, RABGAP1, RUNDC1, CKS2, ITPRIP, NR3C1, ADHFE1, TPSB2, IQCN, HTRA3, APH1B

Column: pcbi.1010761.s009.xlsx-Endo_GEMs-V4349
Genes (23): GCHFR, ZNF792, ZNF383, VPS11, SLC35A3, CD1D, COL15A1, HIP1R, EIF2AK3, CADM1, ABI3BP, ABL2, ARL5B, ADCY7, AGFG1, TNFRSF18, ARMC7, GATAD1, SP2, NINJ2, ME2, ABR, SYP

Column: pcbi.1010761.s009.xlsx-Endo_GEMs-V4350
Genes (25): ARL17B, WNT2, TPPP3, POGLUT1, CYP2R1, NPIPB5, FRAT2, BNIP3L, EPHA4, DBF4, ZNF181, ARL14EP, CCDC28A, DLC1, TRIM5, RFLNB, FBXO41, PRKX, SNX20, SLFN12, S100A7, HPSE, IER5, CCR10, SOX2

Column: pcbi.1010761.s009.xlsx-Endo_GEMs-V4351
Genes (26): TAPT1, H2AC25, KIFC2, BPIFB1, PELI1, NPRL2, TUBB2B, CDC42EP3, ARHGAP26, SPIB, KHDC4, THRA, ARID1B, SWT1, KLHL26, SEC31B, ETV2, KLHL36, IL13RA2, ZNF595, PRKAR2A, PPTC7, VCPIP1, HTRA3, LUM, SOD3

Column: pcbi.1010761.s009.xlsx-Endo_GEMs-V4352
Genes (27): HENMT1, TMEM131L, ZNF787, PMP22, MMEL1, HACE1, ARFGEF1, THSD1, PHC3, VNN1, TRAPPC10, MMP7, PSEN1, SMAGP, RBP5, HPS1, NEK8, ZBTB41, CCDC50, VPS50, HELB, ATG2A, CTBS, OSGEPL1, ZKSCAN8, LCOR, HAL

Column: pcbi.1010761.s009.xlsx-Endo_GEMs-V4353
Genes (26): NUDCD3, MMP11, SEMA6B, CPEB3, CSF3R, MAPDA, TENT4B, DUSP4, USP18, BEST1, SOS1, STAT6, STRADB, XPO7, AMIGO2, ZNF77, EML2, KLHL20, STX1A, ZNF12, RAD1, UVRAG, TYW1B, DENND1B, SLC16A4, PIGN

Column: pcbi.1010761.s009.xlsx-Endo_GEMs-V4354
Genes (26): PYROXD2, AGMAT, ADAP2, NSF, SCN9A, SH3TC1, ZNF500, METTL22, CD83, PAQR8, ZNF573, GOLGB1, ISG15, FAM184A, IGHMBP2, TOR4A, TAGAP, AJM1, NPRL2, CLMN, NLRP1, TTC31, EIF3C, LBH, ASNSD1, RHBDD1

Column: pcbi.1010761.s009.xlsx-Endo_GEMs-V4355
Genes (25): DGCR6, PAQR6, RERE, AP5B1, BAG5, ANPEP, NCOA2, KDM3A, IGSF8, UGCG, ZC3H10, ZCCHC3, CCL18, DRAM1, NCOA1, STARD9, DHX58, IPO8, TUBB6, ZSCAN12, USP51, RFLNB, NPPC, SMIM43, ZNF875

Column: pcbi.1010761.s009.xlsx-Endo_GEMs-V4356
Genes (25): RUFY1, MCRIP2, EIF2AK3, C1orf162, ORC2, ARL4C, TMCO6, AFTPH, VPS13A, TRAPPC8, ZNF445, AGGF1, ENGASE, CCDC91, ANKRD49, FAM13A, SLC35E2B, FIG4, PRRX1, PRMT2IP, ZBTB2, NRROS, COL8A1, MDC1, KLF9

Column: pcbi.1010761.s009.xlsx-Endo_GEMs-V4357
Genes (25): ARAP3, GAN, C2CD5, ZNF787, YPEL1, POFUT2, L3MBTL3, SETBP1, USP38, IL6R, STK38L, LMBRD2, ASCC3, METTL15, RIT1, SFMBT2, RBM27, TMEM167B, TMEM100, IL32, SMG6, ZNF44, NPIPB15, MMEL1, STS

Column: pcbi.1010761.s009.xlsx-Endo_GEMs-V4358
Genes (24): GAK, MINDY2, BMAL1, CCL4L2, FHL1, RAB29, KIAA1143, MMEL1, PRSS22, RNF157, PRR12, CEP85L, DUSP14, CPNE7, DDX60, PCLAF, VPS26B, CDK11A, ICOS, CREM, IDE, TADA2B, RASA3, PCED1B

Column: pcbi.1010761.s009.xlsx-Endo_GEMs-V4359
Genes (25): MTERF1, RBBP5, BTG2, ELMOD3, RSAD1, ABAT, DENND10, PUS10, EVI5L, CALML5, ARL17B, IL7R, SMPD1, KLHL25, SIGLEC10, CERT1, FBLN7, LIPT1, ZNF48, LGALS2, SLC9A6, RSKR, PCMTD2, KMT5B, ADAM19

Column: pcbi.1010761.s009.xlsx-Endo_GEMs-V4360
Genes (24): DDX60L, KRT6B, ZNF675, BORCS6, ZNF397, DYNC2I1, GNA13, MIOS, PGPEP1, DOCK2, PLPP1, THSD1, ARK2N, CCL23, RGPD5, TAPBPL, FABP3, KPNA5, ZSWIM1, C1GALT1, CBX4, ST6GALNAC3, DHX38, TRIM35

Column: pcbi.1010761.s009.xlsx-Endo_GEMs-V4361
Genes (25): FCHSD1, BNIP3, SNX30, RGS2, ZFP30, R3HCC1L, CISH, SCRN2, PPP1R3E, TTC33, RARRES2, CENPV, SRGAP2, CYB561D1, ITM2C, TMEM41B, LDLRAP1, DUSP14, TDRD3, TFDP2, RGS18, NUFIP2, PIK3CD, BDP1, ZNF440

Column: pcbi.1010761.s009.xlsx-Endo_GEMs-V4362
Genes (22): SLC35E3, SIDT2, NT5C2, CCDC141, ACSL4, PRMT2IP, KLHL17, ARL8B, SAMD1, CTSS, HENMT1, ANKRD36B, FXYD1, CDH5, ALDH3B1, ZNF432, PRPS1, ST3GAL5, TTC9, NLRP1, H2AC8, ITM2A

Column: pcbi.1010761.s009.xlsx-Endo_GEMs-V4363
Genes (26): TLR2, CNOT6, ENPEP, FHL1, LDLR, POLR3E, DNAJC16, TANGO6, COL6A3, TRIM41, ARHGAP1, CD79A, ITM2A, RABL2B, PDP2, NBL1, ABHD18, PRSS23, CD22, DXO, HMBOX1, SMPD1, TOP3B, GLCCI1, RAB11FIP2, SEL1L3

Column: pcbi.1010761.s009.xlsx-Endo_GEMs-V4364
Genes (24): UVSSA, SNN, GPR171, LIPA, POLR2J2, CCNY, MMP13, LILRB3, RFESD, F5, TRAPPC5, RAD54L2, PNPLA8, RIPK2, MTA2, C1orf162, MAP1LC3B2, ADAM15, C5AR2, SCN9A, ZCCHC3, CKM, GAN, MED16

Column: pcbi.1010761.s009.xlsx-Endo_GEMs-V4365
Genes (28): NCF4, POU5F2, KIF1B, ZNF550, ACOX1, ELF4, NBR1, ZNF587, RNF6, MPP7, ALDH3B1, RNASE1, SERF1A, RFLNB, GALK2, FILIP1, TAOK2, ATXN1L, PPP1R3B, PTGDS, MYLIP, EML3, UBR1, NLRX1, ZNF548, TREM2, TAF1A, FZD10

Column: pcbi.1010761.s009.xlsx-Endo_GEMs-V4366
Genes (27): ZSCAN16, ZNF665, TNFSF10, TRIM39, ZNF559, IRS2, FCHSD1, DUSP10, KIAA0825, SH3TC1, ISG20, CPE, CH25H, NR1D2, ZNF587B, NFAT5, LRP3, LARP4B, SLC71A2, LIMD1, MITF, ZNF445, IL2RB, HRH2, CAPN7, RSAD1, ZKSCAN3

Column: pcbi.1010761.s009.xlsx-Endo_GEMs-V4367
Genes (26): TNFSF4, MOAP1, CWC22, ENGASE, COL5A1, BTBD9, AIF1, PBX3, TP53INP1, PXK, MCPH1, RBMXL1, TRAPPC9, NUFIP2, ACOX1, ACSS2, ENTPD1, PLAG1, PPP1R9B, IVNS1ABP, KIF13B, RINL, LRRC75A, SH2B2, CCR10, POM121C

Column: pcbi.1010761.s009.xlsx-Endo_GEMs-V4368
Genes (23): PLXDC2, SCAF8, SNX18, KMT2B, ADAM12, ZNF134, IFI44, RRAGD, KBTBD7, TAF1, DHX40, EIF2AK3, CCDC180, GJA4, ZNF568, TGFA, APLN, PHC3, ZNF678, ZNF431, MORC3, RDH10, PGPEP1

Column: pcbi.1010761.s009.xlsx-Endo_GEMs-V4369
Genes (23): TRAPPC8, CNKSR3, CRY1, APPL1, KIAA0513, SPRR2E, IGFBP3, MPPE1, CYP27A1, CATSPERG, SWSAP1, ADAT1, PITPNM1, INAFM2, STX3, SERINC2, COL5A2, EDEM3, PHKB, CIPC, ZNHIT6, KLRF1, TRANK1

Column: pcbi.1010761.s009.xlsx-Endo_GEMs-V4370
Genes (25): IKBKE, CLU, ARIH1, DRAXIN, CCL18, CCDC32, TXNRD1, SDCBP2, USP32, CMC1, RBM43, C12orf75, MTMR6, ZNF394, EXOC1, FFAR2, BEX4, ZNF230, PARP6, TPRN, LAIR1, MEGF9, CPSF2, IPO8, KDM7A

Column: pcbi.1010761.s009.xlsx-Endo_GEMs-V4371
Genes (25): CD28, ADARB1, ECM2, ZNF708, ZNF273, PRR5L, CDYL2, SH2B3, SP140, VWA1, AKR1C2, ZC3H10, GPX3, GPBAR1, EMB, ZFP82, DDI2, PIGA, TANGO2, MORC3, CEP78, RRM2B, ASF1A, RGS1, ANKS3

Column: pcbi.1010761.s009.xlsx-Endo_GEMs-V4372
Genes (26): PCIF1, MPRIP, EID3, DIS3, PDPR, TGM2, SOS1, KIAA1958, WRN, SUSD1, SLC12A6, POU5F2, ZNF320, DNAH1, TRAFD1, ZDHHC1, STK36, GREM1, RPL3, SFRP4, ACP6, C6orf136, SLA, RNF24, BTK, HCFC2

Column: pcbi.1010761.s009.xlsx-Endo_GEMs-V4373
Genes (25): PKIG, PPIL2, CCDC91, ZNF257, METTL15, ZNF671, ARHGEF37, LRRC27, NBEAL2, SPARCL1, DSE, BDP1, AGK, SESN3, EPB42, KIF21B, SNTB1, SGK3, RBKS, LYSMD3, TUBGCP4, CDKN2A, GABPB2, SNX13, MVD

Column: pcbi.1010761.s009.xlsx-Endo_GEMs-V4374
Genes (24): LTF, CPPED1, LMO2, TSLIG2, MTF1, KLRG1, USP24, BACH2, RNF169, SLC7A5, TIMP2, INTS8, H1-2, RPS6KA4, DIABLO, ITPRIP, LMBRD2, CBL, OPA1, HP, FAM117A, NLRP12, SRD5A3, PITPNM1

Column: pcbi.1010761.s009.xlsx-Endo_GEMs-V4375
Genes (23): CIDEB, SGSM1, SSH1, CHST2, ZNF587B, IGSF8, TXNRD1, RELCH, TMEM86B, CP, ZMYM3, USF3, TCF7, KIAA0825, RSKR, ATP8B2, EEIG1, TCAF2, USP25, VPS9D1, EPS8, HCAR3, PRKCE

Column: pcbi.1010761.s009.xlsx-Endo_GEMs-V4376
Genes (26): GUCY1A1, ZSCAN25, MCTP2, CLIC3, TTC22, GALT, LYL1, LTB4R, ZNF761, MAST4, PELI2, GPR34, PDE4A, TRIM58, RCSD1, GAB3, ZNF417, ATP11B, RMND5A, MYADM, TRAK2, KIAA0232, CA5B, AGFG2, CD14, GAS7

Column: pcbi.1010761.s009.xlsx-Endo_GEMs-V4377
Genes (25): COL5A1, TBXAS1, P4HA1, ZNF540, TARS3, ANXA3, CEP170, CPAMD8, SLCO4A1, CNOT6, EEIG2, CD36, RAB33B, WDR89, DOP1B, KIAA1328, TUBGCP5, SAP30, TAB3, DUSP16, HS3ST3B1, TSLIG3B, MED1, RNF19B, DDIT3

Column: pcbi.1010761.s009.xlsx-Endo_GEMs-V4378
Genes (26): KLHL25, TCFL5, DHX34, RNASEL, CD300LF, CBR4, APOBEC3D, NID1, ZNF626, INTS1, SMURF2, SLFN13, FRAT1, NKG7, APOBEC3G, KYNU, KRT13, ALDH5A1, ITFG2, TMTC2, FABP4, MTMR12, TRABD2A, SESN2, RAB27A, ZKSCAN8

Column: pcbi.1010761.s009.xlsx-Endo_GEMs-V4379
Genes (26): ENDOV, CTSO, AGAP9, RBM48, ARHGEF3, TMEM88, ZNF551, PLA2G2A, PHF6, ZBTB21, ZNF212, RNF214, MYEF2, MAPK8IP3, NCOA6, ANKRD36C, ALKBH6, DMXL2, ING5, MTHFSD, VAMP1, NRIP1, POLM, DAPK1, H2AC20, WDR44

Column: pcbi.1010761.s009.xlsx-Endo_GEMs-V4380
Genes (26): ATF1, SRF, TAF1C, LGALS8, ROBO4, SLC38A12, LGALS7B, LENG1, TADA2B, MSI2, CCR7, NOL4L, GPR82, MORN3, METAP1D, LIMK1, SPON1, MPRIP, NRDE2, NUDT7, CD247, CALHM2, PI16, CLDN14, FAM162B, ARID4A

Column: pcbi.1010761.s009.xlsx-Endo_GEMs-V4381
Genes (27): KRT4, PDE4DIP, PTPRS, BTAF1, NSF, ZNF134, SUPT6H, ZDHHC20, NFKB1, ST3GAL5, EID2B, EXTL3, SECTM1, RTKN2, SLN, PLPP5, MTMR11, C1QA, PLEKHM1, PRR14L, PAK1, CCNB2, EML3, FBN2, NOTCH2, ZNF25, ZNF703

Column: pcbi.1010761.s009.xlsx-Endo_GEMs-V4382
Genes (23): ZCCHC8, FOXO3, TFPI2, CFD, GUCY1A1, LIN37, METAP1D, MOB1B, ZSCAN5A, SDR39U1, ANKRD36C, RNF144B, VRK3, MSMP, TIGD1, HCFC2, MOAP1, INSR, SPINT2, UBR1, WDFY3, AFF1, ZNF345

Column: pcbi.1010761.s009.xlsx-Endo_GEMs-V4383
Genes (28): TNFRSF21, STXBP5, USPL1, SLC38A7, ZNF671, SPOCK2, TF, TPD52, PRMT7, SLC31A2, ANKRD27, PURB, SPRR2D, ENC1, PGBD2, LRRC17, GRIPAP1, PELI3, ARMCX4, IL21R, TRAF3, UBR5, KBTBD11, MYLIP, RAPGEF6, SATB1, TYROBP, CCDC28A

Column: pcbi.1010761.s009.xlsx-Endo_GEMs-V4384
Genes (24): DPYD, ZNF813, ARHGEF7, PTPRG, TTC32, ACSL1, LIF, ZNF211, SERPING1, UHRF2, CENPF, ADCY4, IFI6, NUPR1, ZNF124, TRIM73, SLC43A1, SLC7A6OS, GOLGA8B, SPOPL, MEPCE, CALD1, COLGALT2, TRAPPC14

Column: pcbi.1010761.s009.xlsx-Endo_GEMs-V4385
Genes (23): GSR, ATP6V1A, PHKA2, SCYL3, PRRT3, CNTNAP3B, VHL, YPEL2, ZNF254, SIPA1L3, BAZ2B, EAF1, MDFIC, DPYSL2, CDKN2C, LMOD3, EPAS1, SLC25A42, RAB30, PARP15, MYLK, HOXB2, FBXO33

Column: pcbi.1010761.s009.xlsx-Endo_GEMs-V4386
Genes (25): SERINC2, HCK, GSPT2, JADE2, SETD6, MAP1A, CHST15, SFI1, DNAAF2, EBLN2, SETD4, MEF2C, DMAC2L, STC1, SIRT1, TMEM176B, SERPINE1, BEX5, PDK1, GCNT2, ARHGAP29, CDK11A, S1PR2, AMPD3, ENDOV

Column: pcbi.1010761.s009.xlsx-Endo_GEMs-V4387
Genes (23): PFKFB4, CFL2, INTS15, TRAPPC8, DENND6B, CASP10, RNFT1, GNL3L, RBM15, MATN2, PDLIM3, UBXN2B, GPAT3, MMP10, THAP12, CRTC1, COL13A1, NR1D2, CAPRIN2, ZNF107, DIP2B, MTG1, C6orf47

Column: pcbi.1010761.s009.xlsx-Endo_GEMs-V4388
Genes (25): ZNF589, SAP30, HRH2, HNRNPUL2, USP35, ITGB4, SUPV3L1, CRISPLD2, IGHMBP2, TSHZ1, LRRC7, MCRIP2, KIDINS220, CAMK1D, SCX, LGR6, WDR44, MARCKSL1, NEIL2, CYBRD1, PLEKHM1, SGSM2, C2CD3, POU2AF1, ATG2B

Column: pcbi.1010761.s009.xlsx-Endo_GEMs-V4389
Genes (25): C11orf71, STRN3, WDR89, RBM34, CHD7, NFKBIB, DEFB4A, UBE2S, GSE1, ULK1, NKRF, TBXAS1, GRHL1, AGAP4, MEPCE, SYT5, MRE11, ELF3, GBP3, ZNF567, ALDH2, ZNF451, SLC51A, CYTL1, PRKCD

Column: pcbi.1010761.s009.xlsx-Endo_GEMs-V4390
Genes (24): ZNF77, ZNF281, ADAM19, RIC1, ABHD13, FAR1, MSR1, ZNG1E, MLH3, ZSWIM4, TET3, RP2, VCPIP1, FAM13B, TXNRD1, ZNF573, FBRSL1, USP6, POLR2M, ZNF181, TBL1X, ZBTB39, SST, SPOPL

Column: pcbi.1010761.s009.xlsx-Endo_GEMs-V4391
Genes (25): SFXN5, CCNY, MYO1F, CNST, USP4, CCDC91, BMAL1, MCOLN1, TRUB1, USP6, BICRAL, ECHDC2, ITFG2, KCNE3, BEX4, ZNF502, SLFN12L, PRDX1, PRDM8, PYROXD1, HMG20A, MALL, SLC11A1, LAMP3, LIPA

Column: pcbi.1010761.s009.xlsx-Endo_GEMs-V4392
Genes (22): CABP4, ARHGEF26, TLR4, SOD2, SRGN, RAB21, PDE12, WDR11, MED26, TNRC6A, ZNF287, PTGES, LPIN2, ATF5, EPM2AIP1, SHROOM4, DNASE1, MSH3, CHFR, UPP1, PI4KA, KIF2A

Column: pcbi.1010761.s009.xlsx-Endo_GEMs-V4393
Genes (25): ACSM3, TMLHE, ID4, MOB1B, PIGR, FAM111A, CD4, CEBPB, ZNF107, KCNQ1, BCO2, CCDC30, ARK2N, PHKB, ACSS1, H1-0, MMP14, IRAK1, RPAP1, H2AC20, GALNT2, TMED5, AMPD3, ZNF382, MGA

Column: pcbi.1010761.s009.xlsx-Endo_GEMs-V4394
Genes (24): INTS8, GPRIN3, TPM1, FUOM, H2AC8, AGGF1, ST3GAL6, CAAP1, ASB7, MEPCE, ORAI2, BATF, POLG2, KIAA0513, GUCY1A1, PIAS3, TBC1D14, TRAPPC8, SWAP70, SLC43A2, CLK2, ACLY, ZNF569, CARMIL2

Column: pcbi.1010761.s009.xlsx-Endo_GEMs-V4395
Genes (26): HERC6, IL22, ZBTB14, PTGS1, SLFN11, APH1B, PLEKHG3, KRABD5, SNAPC1, PPP1R3E, PFN2, VWA5A, ZCCHC3, RRAD, TUBGCP6, SUSD1, KLHL2, METTL16, VPS33B, RP2, YOD1, APOBEC3F, ANKAR, GDF15, PPM1N, BCL11A

Column: pcbi.1010761.s009.xlsx-Endo_GEMs-V4396
Genes (26): KDM2B, SENP5, NUMA1, PLEKHO2, ERAP1, SPATA13, FBXL3, IFIT5, NADK, FAM78A, SAMD4B, SGK3, GRK3, PPM1K, TUBE1, FBXW7, CCDC91, STN1, ELMOD3, ZBTB49, SRPX, TIGD7, ADAMTS5, SUMO4, CCL7, BRWD3

Column: pcbi.1010761.s009.xlsx-Endo_GEMs-V4397
Genes (21): PPP2R5A, NCDN, ERO1B, KCNJ2, DBT, ZBED4, FHIP2A, APMAP, BCAM, AVL9, RIT1, EDNRB, SCAMP1, KRT18, RAMP1, LGALS3, DEPP1, NR2F1, SWT1, INTS15, IRAG1

Column: pcbi.1010761.s009.xlsx-Endo_GEMs-V4398
Genes (25): STAB1, NEK8, RIGI, WDR11, SCAF4, TAGLN, CEACAM21, NNT, CD177, CLEC4G, TRIM59, DLL4, MBD2, FLCN, RASD1, CST1, TTC32, TSGA10, PRKRIP1, ITPRIPL1, NAP1L5, ZNF317, SMAGP, EGR2, UPK1B

Column: pcbi.1010761.s009.xlsx-Endo_GEMs-V4399
Genes (25): PAQR7, SERPINB5, ACSF3, SH2D3C, JAZF1, ALDH3A1, PPP1R35, MTM1, DPEP2, IL1RAP, PDLIM3, PM20D2, CSF3, ZNF514, SAMD9, C19orf38, F8A1, PIBF1, TCAF2, CCDC141, IGF2R, EDRF1, DMTF1, DENND4A, POC1B

Column: pcbi.1010761.s009.xlsx-Endo_GEMs-V4400
Genes (27): ZNF646, MEX3C, UNC13D, SELL, TMEM161B, GNL3L, C5AR2, DPY19L3, MUC4, PLXND1, FST, UBQLN2, FRMD4A, CACNB1, SP4, ANKRD37, RNF38, RETN, ZNF577, MEMO1, CRCP, NUP43, MAN2B2, RDH10, ZNF468, PLAC8, RPS6KB1

Column: pcbi.1010761.s009.xlsx-Endo_GEMs-V4401
Genes (26): CEPT1, PLXND1, RABL2B, TOM1, CEACAM21, DBT, GPRASP1, ACAA2, HCFC1, ZNF792, COL1A1, CNNM3, SELL, ZNF836, MNMIP1, PLXNA3, HOPX, DENND6A, CYTL1, PRSS27, NPC2, NEXN, POM121C, HGS, RAPGEF1, FRMD3

Column: pcbi.1010761.s009.xlsx-Endo_GEMs-V4402
Genes (25): SCAMP4, MYO5A, MUC1, POC5, PPP1R21, GCNT2, MCPH1, CLEC12A, BMAL1, MMP7, SMAD4, ACER3, BAZ2B, C17orf67, TMCO6, TMEM41B, PSEN1, SLC45A3, ECM1, PIK3R1, H2AC8, FIZ1, RASGEF1B, ERGIC1, GAS6

Column: pcbi.1010761.s009.xlsx-Endo_GEMs-V4403
Genes (25): ASTE1, HDAC4, CSF2, PYROXD2, EPS15L1, GTF2H2C, ZBTB43, SATB1, PRKCH, ZNF395, KPNA2, KRT13, RAB33A, DFFB, ADGRL4, GALNT10, IL1R2, ATP6V1B2, ACE, SELL, MTMR11, GABARAP, ADCY4, SH3BGRL2, SMCHD1

Column: pcbi.1010761.s009.xlsx-Endo_GEMs-V4404
Genes (24): RBM12, TM6SF1, WBP1, TIPARP, MEPCE, C1GALT1, PANK3, TCIM, TET2, XRRA1, INSL3, ZNF398, CLSTN1, EVI5, STAG3, SARM1, HEY1, SHTN1, ZXDA, PPTC7, SLC25A42, VPS50, JUNB, EFNA1

Column: pcbi.1010761.s009.xlsx-Endo_GEMs-V4405
Genes (26): RUNX1, GMFB, MT1E, SLC51A, VSIG1, ZNF234, ABLIM1, SCGB1A1, TBL1X, NUMA1, PHF12, SLC36A1, CPQ, ALG13, CBX4, ATOSA, VEZF1, TSLIG3B, NKAPD1, SCO2, ZDHHC17, CCL5, RNF157, MFSD11, NOSTRIN, FBF1

Column: pcbi.1010761.s009.xlsx-Endo_GEMs-V4406
Genes (27): IER5, CLASRP, SIDT2, TRIM14, CNOT11, PHLDB3, SFMBT2, ZNF549, E2F3, TMEM116, HERC1, RANBP10, FAM217B, OVOL1, FCHSD2, CGRRF1, ABCB1, ADH7, AMMECR1, PDIK1L, ISLR, PLEKHO2, ZNF557, SGK1, TTC9, RAB12, NRAS

Column: pcbi.1010761.s009.xlsx-Endo_GEMs-V4407
Genes (25): ARK2C, SMIM5, LSR, MYD88, MILR1, MOB1B, HSPBAP1, CHSY1, TMEM170B, FAM76A, PI4KB, ABAT, APC, PTPRS, UBLCP1, VAMP1, PIEZO1, ZNF273, MMP12, LIG4, NUDT16, ANTXR2, LY6K, ASGR1, HDDC3

Column: pcbi.1010761.s009.xlsx-Endo_GEMs-V4408
Genes (27): EID2B, DDX51, HSPB8, SBNO2, GPRASP1, TMEM88, SPP1, PI16, ADGRE1, ZNF420, ZNF551, NAALADL1, GPD1L, YJEFN3, COG8, FXYD6, IFITM10, FAAP100, ZBTB40, AGR2, ARHGAP11B, KIF22, RNF6, FLT1, SPRR3, YPEL4, CDH5

Column: pcbi.1010761.s009.xlsx-Endo_GEMs-V4409
Genes (25): COCH, MTERF2, PANK3, IL1R2, ARFGEF1, ZNF41, SRPX, YTHDC2, KICS2, SMOX, C6orf47, USP51, AKAP11, B4GALT5, RPS27, USE1, DENND4C, POLH, NEU3, ORMDL3, RHBDD1, TOR4A, SLC35E2B, CYRIA, C1GALT1

Column: pcbi.1010761.s009.xlsx-Endo_GEMs-V4410
Genes (24): TTC12, ATOSB, MYO1F, PTBP2, EPHA2, ZNF738, ZNRF2, GZF1, ZHX2, NOSTRIN, CXADR, CASP2, ITGA10, CD3G, TMEM176A, SLC24A1, ZNF333, CCL28, PCNX1, CD33, GMPR, SSBP2, HUS1B, CST3

Column: pcbi.1010761.s009.xlsx-Endo_GEMs-V4411
Genes (26): ZNF780B, MNT, ZMYM3, PHTF1, MTMR4, NCOA6, DHFR2, C12orf60, HOXD8, PPP1R14A, SARM1, ATG9B, RRAGB, TGFBR1, MAP4K2, SCYL3, DENND5A, TNFRSF18, PIGN, APOBEC3A, ADGRE2, TREM1, FMOD, ARHGEF7, FBXO44, AZI2

Column: pcbi.1010761.s009.xlsx-Endo_GEMs-V4412
Genes (23): CSF2RB, NLK, VWA1, SMAGP, NCOR2, CDK5R1, VWF, DAPK1, WNT5A, ZFP82, ZNF253, SMG6, TTC32, RAB33B, ZNF766, TMF1, PI4KB, ATF3, MDC1, LAMP5, PPM1F, QRSL1, CAPN10

Column: pcbi.1010761.s009.xlsx-Endo_GEMs-V4413
Genes (25): CHERP, GRN, IFT38, ZNF644, DMGDH, PECR, CYGB, MINDY1, RC3H2, LRIG2, ACSS2, PRKRIP1, NPW, ZBTB41, BATF3, POLR3A, ALDOC, STRBP, DLG1, SOBP, EPB41L3, CBX4, EML2, UIMC1, RERE

Column: pcbi.1010761.s009.xlsx-Endo_GEMs-V4414
Genes (26): NIN, IDO1, SLC7A11, EMCN, ZFP30, LYAR, HACD4, S100PBP, RALGAPB, AKAP7, UNC13D, TMEM140, FAM53B, SLC25A24, MLXIP, IRF4, POLG2, KDM2A, R3HDM1, KLHL6, POC1B, PDK1, GDF15, DSTYK, PPIP5K2, SCYL3

Column: pcbi.1010761.s009.xlsx-Endo_GEMs-V4415
Genes (27): ITPRIP, CTSO, SLC7A5, SLC11A1, C1QB, CCDC170, DKK3, TMSB15B, ZNF134, PRMT2IP, RBM12B, TOB1, SNX18, APOC1, NF1, HDAC4, SLC16A13, DUSP1, PHLDA2, SNX29, BOD1L1, UBR3, DPP4, BCL2L11, PLK1, PLEKHA2, PRH1

Column: pcbi.1010761.s009.xlsx-Endo_GEMs-V4416
Genes (23): SYNJ2BP, ZNF652, PIGG, BTAF1, EEIG2, CTDP1, POLRMT, ZMAT1, ACLY, HOXB2, EIF5AL1, AGK, ZNF606, NBPF9, BCAS3, TMEM106A, PNPLA8, CXCL13, ZNF776, ZNF141, MESP1, NBAS, SCYL3

Column: pcbi.1010761.s009.xlsx-Endo_GEMs-V4417
Genes (25): LY75, DIAPH2, C12orf76, MESP1, SPHK2, MXRA8, DOP1A, POGLUT1, CLN3, PIKFYVE, NAP1L3, TIGD7, UPP1, RBM10, LILRB4, SLC25A45, STAM, CHRNB1, ZNF589, CCDC141, ETV3, ZNF502, MTMR11, PLVAP, FBLN7

Column: pcbi.1010761.s009.xlsx-Endo_GEMs-V4418
Genes (27): FAM199X, WDR76, ERGIC1, SOD3, COXFA4L2, HIC2, FAM228B, NRL, POMT1, CSF3R, FGL2, NOTCH2, RHOU, SERPINB3, PPP3CB, TRIB3, ZNF891, SDC4, PARP8, SLC16A13, NHSL2, BTN2A1, PPP1R15B, TMEM131, TPRN, PTGER4, MAVS

Column: pcbi.1010761.s009.xlsx-Endo_GEMs-V4419
Genes (23): LTA4H, DNAJC27, SNX13, ARK2C, EP400, STXBP4, CHKB, ZNF597, LGALS7B, KLF5, PNPT1, COL13A1, LGALS3BP, FIG4, DUSP22, DOK3, INSL3, GPRC5A, POLR2J2, ZFYVE16, LDLRAD4, S100A4, ENO2

Column: pcbi.1010761.s009.xlsx-Endo_GEMs-V4420
Genes (24): PIK3CD, KLHL21, VPS54, YJEFN3, TCF4, TET3, PRPF18, EDN2, RGS14, ATXN7, ZNF467, TNNC2, ETV2, CLIC5, LPCAT2, HERC2, NAA30, EFNA1, GTF2H2C, CNOT11, PRMT2IP, EML3, UHRF2, ZSWIM8

Column: pcbi.1010761.s009.xlsx-Endo_GEMs-V4421
Genes (24): CXorf38, ZBTB21, NHSL2, FCGBP, DUSP14, POU2F1, ZBTB2, SNRNP48, TPCN1, FADS3, SERAC1, CEP250, TPSB2, ARID1A, SIPA1L1, GALNT10, MMP1, ST6GALNAC6, CCDC136, LINS1, MCTP2, NRROS, GPR68, ADAM12
